Paper: PMC7865843
Gene lists read by software from the paper's tables and supplementary files (Rummagene). Names were converted to human gene symbols, whatever the organism studied; row order is not kept.

Column: ijms-22-01111.nxml--Syndrome_Abbreviation
Caption: subjects and cases of 38 other constitutional disorders with episignatures from the EKD [19] (**Table 2**)  List of syndromes with a defined episignature, used for training a more accurate SVMDNMT1ATRXCHD8ARID1A, ARID1B,SMARCB1, SMARCA4,SMARCA2PHF6SMARCA2NIPBL, RAD21, SMC3, SMC1ACHD7Chr21 trisomyChr7q11.23DuplicationCHD2SRCAPKAT6BChr5q35-qter duplication involving NSD1ADNP (c.2000-2340)ADNP (outside c.2000-2340)DNMT3BCDCA7, ZBTB24,HELLSKMT2D, KDM6AKANSL1EHMT1SETD5KMT5BBRWD3ZNF711KDM5CUBE2ASMSEED, EZH2HIST1H1ECREBBP, EP300SETD1BNSD1DNMT3AKMT2AChr7q11.23 deletionChr4p16.3 deletion
Genes (22): NSD2 SETD1B SMS BRWD3 SRCAP DNMT1 PHF6 ATRX KMT2A KAT6B ZNF711 CREBBP DNMT3B KANSL1 H1-4 KMT5B SETD5 UBE2A DNMT3A CHD8 KDM5C CHD2
